Gene lists read by software from the paper's tables and supplementary files (Rummagene). Names were converted to human gene symbols, whatever the organism studied; row order is not kept.

Genes (25): DMD, IL1RAPL1, DLX5, CTNND2, SOX5, STS, VHL, PMP22, TSHZ1, FOXL2, SYNE1, MECP2, GRIN2A, NRXN1, RAI1, GLI3, NSD1, SNCA, NF1, YWHAE, TWIST1, AKT3, WASHC5, LMBR1, MITF
Column: mgg30002-0166.nxml--Gene_s
Caption: Altogether **1**  Aberrations that overlap with critical genomic regions for microdeletion and microduplication syndromes, or encompass genes implicated in human diseasesContiguous gene deletion syndrome, incl. GJA5AKT3NRXN1LMAN2L,ARID5AContiguous gene deletion syndromeVHLMITFFOXL2SNCAContiguous gene deletion syndrome, incl. TERTCTNND2NSD1SYNE1TWIST1GLI3Contiguous gene deletion syndrome, incl. ELNDLX5LMBR1KIAA0196NRG3,GRID1,PTEN,BMPR1AContiguous gene deletion syndrome, incl. CDKN1C,H19,LIT1SOX5NDN,SNRPN,UBE3AContiguous gene deletion syndrome, incl. CHRNA7Contiguous gene deletion syndrome, incl. MYH11GRIN2AYWHAEPMP22RAI1NF1Contiguous gene deletion/duplication syndrome, incl. MAPTTGIFTSHZ1Contiguous gene deletion syndrome, incl. TBX1 and COMTContiguous gene deletion/duplication syndrome, incl. SHANK3STSIL1RAPL1DMDMECP2USP9Y,DB9

Paper: PMC3960059
